Source: Rummagene, which extracts columns of genes from supplementary tables. Genes are given as human symbols even where the study used another organism, and not in the table's order.

Genes (32): BCL2, BOC, CCND1, CCND2, CDON, CSNK1D, CSNK1E, CUL1, CUL3, DHH, EVC, EVC2, GAS1, GLI1, GLI2, GLI3, GPR161, GSK3B, HHIP, IHH, KIF3A, KIF7, LRP2, MEGF8, MGRN1, MOSMO, PTCH1, PTCH2, SHH, SMO, SPOP, SUFU
Column: 12935_2020_1725_MOESM1_ESM.docx-2-Gene_name
Caption: Kit (Qiagen, Germany) under the following thermal cycling conditions: pre-denaturation at 95 ℃ for **1**  Additional file 1: Table S1. All primer sequences used in experiments. Table S2. Information for all antibodies used in experiments. Table S3. Hh signaling pathway related genes

Paper: PMC7819188
